Paper: PMC6504920
Gene lists read by software from the paper's tables and supplementary files (Rummagene). Names were converted to human gene symbols, whatever the organism studied; row order is not kept.

Column: v1.xml-Table_2-Unnamed_1
Genes (5): IRAG1 JMJD1C PEAR1 RGS18 SHH
